Paper: PMC8320213
Gene lists read by software from the paper's tables and supplementary files (Rummagene). Names were converted to human gene symbols, whatever the organism studied; row order is not kept.

Column: 12957_2021_2333_MOESM2_ESM.xlsx-GEO_diff-Table_S1_The_differentially_expressed_genes_DEGs_in_NL_and_ULMS
Caption: genes (79), and the green showed the downregulated genes (92), as shown in Table **S1**  Additional file 2: Table S1. The differentially expressed genes (DEGs) in NL and ULMS
Genes (169): ABCA8, ABCB1, ABCG2, ACKR1, ACKR4, ADH1B, ADIRF, ADORA2B, AKR1C3, ALDH1A1, APOD, ASF1B, ASPM, ATAD2, AURKB, BIRC5, BUB1B, C1orf115, C7, CADPS2, CALCRL, CAVIN2, CBX7, CCDC69, CCL21, CCNA2, CCNB1, CCNB2, CCNE2, CDC20, CDC7, CDK1, CDKN3, CENPE, CENPF, CENPU, CEP55, CITED2, CKS2, CLU, COL11A1, COL4A5, CPA3, DCN, DCX, DEPTOR, DLGAP5, DPP6, DPT, DTL, ECT2, EFEMP1, EMCN, EMX2, EZH2, FAM107A, FANCI, FHL5, FOS, FOXM1, FXYD1, GGH, GIMAP6, GINS1, GINS2, GIPC2, GPM6A, HBB, HMMR, HPGD, HTR2B, ID1, ITM2A, JAM2, KDR, KIF11, KIF14, KIF15, KIF18B, KIF20A, KIF2C, KIF4A, KLF2, KLF4, KRT19, LMNB1, MAD2L1, MAOB, MCM2, MELK, MEOX1, MFAP5, MMP28, MMP7, MMP9, MMRN1, MMRN2, MOXD1, MYBL1, MYRIP, NAP1L2, NCAPG, NEK2, NETO2, NPY1R, NT5DC2, NT5E, NUSAP1, OGN, OIP5, OMD, OSR2, PALMD, PBK, PCLAF, PDE2A, PGR, PID1, PLCB4, PMAIP1, PRC1, PRL, PSRC1, PTGDS, PTTG1, RACGAP1, RAD51AP1, RAI2, RAMP1, RAMP3, RBP1, RERGL, RNASE4, RRM2, RUNDC3B, RYR3, SCG2, SELE, SELP, SHCBP1, SLCO2A1, SOX17, SOX18, SPC25, SPON1, SPP1, STIL, STK26, SYT1, TACC3, TDO2, THSD7A, TK1, TNFSF10, TOP2A, TPSAB1, TPSB2, TPX2, TRIP13, TRPC4, TSPAN7, TTK, TYMS, UBE2C, UBE2S, WT1, ZFPM2, ZIC1, ZWINT

Column: 12957_2021_Article_2333.nxml--Gene
Caption: Based on the hub genes, we have got KDR, CCL2**1**  The correlation between hub genes and immune cell infiltrationKDRCCL21SELPDPTDCN
Genes (5): CCL21, DCN, DPT, KDR, SELP
